Paper: PMC12164624
Gene lists read by software from the paper's tables and supplementary files (Rummagene). Names were converted to human gene symbols, whatever the organism studied; row order is not kept.

Column: jitc-13-6-s001.pdf-2-Gene
Genes (10): CMTM7 CMTM3 CMTM5 CMTM6 CCL2 VEGFA IL6 S100A8 CMTM8 CMTM4
